Paper: PMC6781860
Source: Rummagene, which extracts columns of genes from supplementary tables. Genes are given as human symbols even where the study used another organism, and not in the table's order.

Column: Table_2.XLSX-CD47_KO_Jurkat_MIPE_Mar2014-Target
Caption: suppressing SLFN11 expression, we examined whether acute CD47 knockdown decreases schalfen-11 expression (Figures 4A,C, **Supplementary Data File 2**)  Click here for additional data file
Genes (381): BLM, TNK2, AR, DHFR, HDAC2, RASAL1, F10, CASR, DPYD, SSTR1, MYH7, MT-CO1, JAK1, PIK3CA, NTRK1, GAA, TLR4, GCK, LPAR1, PTGDR2, LTA4H, PADI1, FGF2, P2RX7, NOS3, FAS, CETP, ESR1, MDM2, CDA, GSS, PLA2G5, TPO, CCKBR, CXCR2, AHR, HCAR2, MAPK14, ACACA, COX10, ROCK2, CTSK, LRRK2, CALM1, BTK, SMO, WNT1, FAAH, TTK, PPP1CA, AKR1C1, TRIO, CCR5, CDC7, HTR1A, VKORC1, ALK, DPP4, INPPL1, MAPK11, SPHK1, FFAR1, ADRB1, BCL2L1, ADORA3, PTGS2, GPR119, CDK2, PIM3, AKR1B1, MYH2, IMPDH1, BIRC5, BRD4, RARB, RPS6KB1, HDAC1, NOTCH1, TBXA2R, PIM1, SLC6A4, CYP2C9, HPRT1, BRAF, ADK, VEGFA, FLT3, DRD2, TRPV1, CAMKK2, CYP1A2, TACR1, TOP2A, ALOX5AP, NOS2, PRKAA1, MTNR1A, CPA1, CNR2, ROCK1, PIK3CD, ADRB2, PRKCA, ARHGEF1, SYK, ADH7, CENPE, PRKDC, SCN5A, RARG, DRD1, IKBKE, MAP1LC3A, HTR4, EHMT2, CTSL, APP, MAPK7, MYC, CHEK1, HK1, LCK, ELANE, MAOA, PDGFRB, DGAT1, TRHR, NR1I2, PDK2, PYGL, POLR2A, TERT, PAK4, PRDX1, PTP4A1, CYSLTR1, SLC6A1, PDPK1, HAT1, LIMK1, ITK, ADORA2A, HSP90AB1, MAP2K5, PDGFRA, PLK1, PIK3CG, CXCR4, CFTR, CDC42, DYRK1A, AGT, HRH1, ATM, IRAK1, JAK2, GRM5, CDK1, PGR, CASP1, NR1D1, SRD5A1, CHRNA7, GRM2, CXCR1, SERPINE1, P2RX3, EGFR, OPRL1, NR3C1, TUBB, GH1, CYP2D6, PKM, NR5A1, PFKFB2, SIRT2, ALOX15, SLC6A9, KDR, SCN10A, HTR2C, PLCG1, ICAM1, PDE2A, MGLL, PPARG, MCL1, FCGR1A, PAK1, EDNRA, BACE1, FDPS, MTOR, GRIN2A, CLK1, KCNQ1, NFKB1, CYP3A4, ABCC3, SHH, GUCY1A2, CAPN1, ADA, SSTR4, PIKFYVE, NR1I3, MGMT, TACR2, HPGD, FLT1, CDK4, LAP3, NAMPT, SLC6A3, SCD, NPC1L1, NSMAF, HMGCR, P2RY12, CCL2, TLR7, RARA, GABRA1, NISCH, COMT, ALDH2, RRM2, HK2, AURKB, CA1, HPD, MET, HIF1A, RPS6KA1, TNKS, CLCN2, GAPDH, SLC18A2, NDUFAF1, ABL1, CDK9, HTR2A, ANAPC1, HSPA2, CA2, CSF1R, GSK3B, PCK1, PPARA, NAE1, PPARD, OPRK1, ERN1, KIT, WEE1, CAMKK1, SGK1, PTGS1, VDR, TOP1, TPSAB1, NKAIN1, CYP51A1, DDR1, CERS1, IDO1, OPRM1, ALOX5, ACHE, ADORA1, PDE10A, CA7, ABCA1, KCNH2, RORB, MMP1, S1PR1, TP53, GLS, TACR3, PTK2, USP10, DHODH, TYMS, CTSB, HDAC6, ATR, BCL2, MMP2, ADRA2A, HTR1D, ODC1, PRKCB, PTPN11, JARID2, MAP2K1, CHEK2, PDE4A, PIK3CB, AVPR2, CHRM1, PSMD1, PTGDR, APEX1, BMPR1A, RIPK1, ACE, RXRA, PDE3A, HTR3A, GALK1, EWSR1, KIF11, DDC, FLT4, MAP3K7, OPRD1, ADORA2B, IL2, PARP1, MMP13, NR3C2, CYP19A1, ARF1, SRC, SCN9A, TYK2, GBF1, DNMT1, SCNN1D, USP2, ADH1A, PTK6, TEK, RRM1, HDAC8, PDE5A, MAPK8, GSTP1, RAC1, CNR1, MAOB, AURKA, HTR1B, TXNRD1, CDK7, WNT5A, AKT1, ADRA1A, MPL, STAT3, TNF, PNP, HCRTR1, SIGMAR1, IDH1, NFE2L3, MDM4, DRD3, CASP3, DRD4, AVPR1A, SPHK2, HRH2, MAP3K8, XIAP, GRM1, XDH, IKBKB, MAP3K5, ANPEP, TRPV4, XRCC1, SCN2A, CHRNA3, SLC16A1, ERBB2, SIRT1, CSNK1A1, TOP2B

Column: Table_2.XLSX-Pan_Active_Max_Resp_20-Target
Caption: suppressing SLFN11 expression, we examined whether acute CD47 knockdown decreases schalfen-11 expression (Figures 4A,C, **Supplementary Data File 2**)  Click here for additional data file
Genes (145): BRAF, ROCK1, ACE, PDE4A, HSP90AB1, PDGFRB, IDO1, SIRT1, SHH, NR1I2, DHFR, KIT, BIRC5, IDH1, CHEK2, CDC42, IKBKB, ABL1, VDR, WNT1, COX10, BRD4, PRDX1, IL2, SMO, AHR, FLT4, CDK4, CNR1, TACR3, ITK, DDR1, PNP, NAMPT, MAPK7, NFKB1, ADRA1A, TOP2A, OPRM1, FCGR1A, KIF11, HRH1, MMP1, SRC, RPS6KA1, CTSB, CYP19A1, ESR1, STAT3, PLK1, AR, PGR, XIAP, TRPV4, CDK7, PTK6, PAK4, MCL1, PRKDC, TRPV1, PAK1, OPRL1, CXCR1, PDGFRA, TACR1, BMPR1A, EHMT2, NKAIN1, S1PR1, MDM2, MAPK8, PRKCA, MAP3K8, ALK, NTRK1, GBF1, TERT, CDK2, ALDH2, APEX1, TLR7, FLT1, PDPK1, TUBB, SPHK1, BCL2, RARG, MAP2K1, CSF1R, CENPE, HTR4, HPRT1, NFE2L3, CERS1, JAK2, TXNRD1, MAPK14, MTOR, GRM1, PIM1, LCK, BTK, CYSLTR1, PSMD1, TOP1, BCL2L1, GRM5, CHEK1, LTA4H, AURKA, GCK, POLR2A, CDK1, IKBKE, AURKB, PPP1CA, ERBB2, DDC, ADORA3, KDR, ADRB1, MMP2, HDAC6, CCR5, EGFR, SYK, PADI1, PRKCB, PIK3CA, CAMKK2, P2RX7, TTK, ELANE, RARB, GSK3B, MET, SLC6A4, MDM4, PIKFYVE, JAK1, AKT1, HDAC1, TP53, PDE5A, DRD2

Column: Table_2.XLSX-Pan_Active_Max_Resp_20-Target_1
Caption: suppressing SLFN11 expression, we examined whether acute CD47 knockdown decreases schalfen-11 expression (Figures 4A,C, **Supplementary Data File 2**)  Click here for additional data file
Genes (146): ABL1, PRKDC, CDC42, LCK, TACR1, PIKFYVE, ITK, CYP19A1, IKBKE, AHR, PPP1CA, KDR, FCGR1A, AKT1, FLT1, HRH1, CTSB, MTOR, OPRM1, MET, NR1I2, EHMT2, ELANE, LYN, TP53, GCK, CSF1R, BCL2, MAPK7, TXNRD1, ALK, COX10, PDE4A, CNR1, RPS6KA1, ROCK1, ADRB1, PRKCA, BTK, SLC6A4, POLR2A, HDAC6, PTK6, NFE2L3, MMP1, SRC, LTA4H, TACR3, CAMKK2, SYK, PDGFRA, PIM1, AURKA, KIF11, PGR, HDAC1, TRPV4, DHFR, MCL1, GRM1, PNP, GRM5, RARB, PAK4, TTK, CDK7, NKAIN1, IDO1, MAPK14, MDM2, IKBKB, FLT4, TUBB, BIRC5, PDE5A, PRDX1, XIAP, GSK3B, SHH, PADI1, NFKB1, CDK4, IL2, ADRA1A, SMO, AR, PDGFRB, BRD4, S1PR1, P2RX7, CHEK1, PRKCB, SIRT1, TERT, NAMPT, AURKB, CHEK2, APEX1, HPRT1, CDK1, BRAF, DDC, PIK3CA, ALDH2, PLK1, WNT1, TLR7, MAP3K8, VDR, RARG, ACE, MAPK8, MMP2, CYSLTR1, STAT3, NTRK1, PDPK1, ESR1, PAK1, JAK2, OPRL1, BMPR1A, DRD2, ERBB2, IDH1, CERS1, KIT, TRPV1, MAP2K1, GBF1, CXCR1, DDR1, JAK1, HSP90AB1, TOP1, PSMD1, SPHK1, CDK2, MDM4, TOP2A, HTR4, ADORA3, CCR5, BCL2L1, CENPE, EGFR

Column: Table_2.XLSX-Pan_Active_CRC-Target
Caption: suppressing SLFN11 expression, we examined whether acute CD47 knockdown decreases schalfen-11 expression (Figures 4A,C, **Supplementary Data File 2**)  Click here for additional data file
Genes (150): PSMD1, TOP1, CXCR1, CYP19A1, POLR2A, SYK, TTK, BIRC5, FLT3, IL2, STAT3, FLT1, HTR1B, SPHK1, TUBB, ALK, RARG, PNP, TNF, BTK, BRAF, CDK7, NFE2L3, NFKB1, PRDX1, CAMKK2, TRPV4, MET, BRD4, CDK4, RPS6KA1, ERN1, PRKCA, TEK, DNMT1, CNR1, AR, CDK2, CYSLTR1, RARB, CFTR, TACR1, AURKA, IMPDH1, PRKDC, MCL1, PTK6, PDE4A, MAP2K1, LCK, DDR1, OPRM1, AHR, XIAP, GCK, ESR1, PIM1, HTR4, EWSR1, ERBB2, LTA4H, PIK3CD, ROCK1, GSK3B, COX10, ACE, HDAC1, JAK2, DHFR, IKBKE, IKBKB, MAPK14, CETP, IDO1, PDGFRA, CCR5, SMO, MAPK8, AKT1, CDC42, VDR, WNT1, APEX1, BCL2, PRKCB, NTRK1, CERS1, TP53, PIKFYVE, ADRA1A, SIRT1, IDH1, TLR7, ELANE, CTSB, P2RX7, PDGFRB, ATM, AURKB, MMP1, CENPE, PAK1, CHEK2, ADORA3, PDE5A, MAPK7, DDC, CHEK1, MTOR, KDR, FCGR1A, ABL1, PDPK1, EHMT2, PLK1, CDK1, OPRL1, MAP3K8, MMP2, GRM1, SHH, HDAC6, TACR3, PIK3CA, PIM3, TOP2A, NR1I2, SLC6A4, MDM2, PPP1CA, PTK2, ITK, S1PR1, MDM4, TBXA2R, JAK1, TXNRD1, EGFR, SLC6A9, HPRT1, ALOX5, HRH1, ADRB1, TERT, MPL, SRC, HSP90AB1, ADORA1, PADI1, BCL2L1

Column: Table_2.XLSX-Pan_Active_CRC-Target_1
Caption: suppressing SLFN11 expression, we examined whether acute CD47 knockdown decreases schalfen-11 expression (Figures 4A,C, **Supplementary Data File 2**)  Click here for additional data file
Genes (151): CHEK2, FCGR1A, ADORA1, GCK, ADRA1A, PDGFRB, PADI1, PIKFYVE, HDAC1, SIRT1, FLT1, GSK3B, PPP1CA, HSP90AB1, BIRC5, TERT, AKT1, STAT3, PRKDC, SLC6A9, OPRL1, APEX1, SMO, POLR2A, PDE4A, PIM3, P2RX7, TXNRD1, ERN1, AHR, ACE, ITK, CYSLTR1, PIM1, NFE2L3, AR, CDK7, DDR1, ESR1, RARB, OPRM1, ADRB1, WNT1, TTK, PTK6, SRC, MAPK14, TNF, HDAC6, LYN, PNP, ADORA3, ABL1, IKBKE, GRM1, MMP1, PRKCA, CAMKK2, MTOR, TRPV4, XIAP, COX10, CCR5, ROCK1, TOP2A, TOP1, CTSB, CNR1, ATM, TUBB, KDR, ALK, IKBKB, MAPK7, PLK1, MPL, LCK, TEK, VDR, SHH, NFKB1, MDM2, CDC42, EHMT2, HPRT1, PSMD1, LTA4H, CYP19A1, BCL2L1, CDK1, IDO1, TBXA2R, NR1I2, JAK2, BCL2, PTK2, MAP2K1, AURKB, MET, ERBB2, TP53, IDH1, HRH1, CENPE, PDPK1, PIK3CA, PRKCB, ELANE, SYK, PDE5A, PIK3CD, MAP3K8, BRAF, FLT3, EGFR, TLR7, CDK4, JAK1, CETP, HTR1B, PAK1, CDK2, IL2, CHEK1, NTRK1, SPHK1, CFTR, S1PR1, DDC, DNMT1, TACR3, RPS6KA1, PRDX1, SLC6A4, MAPK8, ALOX5, MMP2, HTR4, DHFR, MDM4, RARG, AURKA, MCL1, CERS1, BTK, BRD4, IMPDH1, TACR1, CXCR1, EWSR1, PDGFRA

Column: Table_2.XLSX-CD47_rep_zsc_delta_max_resp_1-Target; Table_2.XLSX-CD47_rep_zsc_delta_max_resp_1-Target_1
Caption: suppressing SLFN11 expression, we examined whether acute CD47 knockdown decreases schalfen-11 expression (Figures 4A,C, **Supplementary Data File 2**)  Click here for additional data file
Genes (126): FLT1, DDC, VKORC1, CDK2, PTGS1, GSK3B, POLR2A, AGT, VEGFA, GABRA1, PIK3CD, ALOX5, PPARA, JAK1, NR1D1, FGF2, JARID2, P2RX3, CNR2, TOP2A, DHODH, CYP19A1, CYP2C9, PIK3CB, AKT1, CFTR, HTR1B, AURKA, RRM1, PRKDC, PGR, KCNQ1, GRIN2A, DNMT1, ADRB1, P2RX7, TERT, ABL1, BRD4, PARP1, BCL2L1, TUBB, RASAL1, EWSR1, ALOX5AP, SRC, CSF1R, CASR, KIF11, FCGR1A, TYK2, CTSL, KCNH2, DRD1, MDM2, LCK, MT-CO1, MMP13, TYMS, PPARD, WEE1, FLT3, MAP1LC3A, HIF1A, CASP1, HRH1, PRKAA1, CAPN1, TPO, TNF, STAT3, COMT, ADA, AKR1B1, CASP3, TOP1, TLR7, ADH7, PTGDR2, PPARG, HTR2A, JAK2, FAS, DPYD, SPHK2, NISCH, PDE4A, PLA2G5, HSPA2, SMO, ATR, CCKBR, CDC7, PIK3CA, IRAK1, MPL, IKBKB, HCRTR1, ESR1, MAPK7, MAP2K1, DHFR, MAPK8, ERBB2, XRCC1, MTOR, CDK1, PLK1, HTR1A, GSTP1, ROCK2, MET, PTK2, PRKCA, PTGS2, MMP1, PTP4A1, ADORA1, HDAC8, IMPDH1, ADH1A, RRM2, MAOA, EGFR, HMGCR, CHEK1

Column: Table_2.XLSX-CD47_enha_zsc_delta_max_resp_-1-Target
Caption: suppressing SLFN11 expression, we examined whether acute CD47 knockdown decreases schalfen-11 expression (Figures 4A,C, **Supplementary Data File 2**)  Click here for additional data file
Genes (87): ACHE, MAP2K1, NFKB1, PARP1, SCN10A, TNF, MAP2K5, F10, MAOA, MMP1, PDE4A, EGFR, GLS, SCN2A, CASP3, ADRA2A, SIGMAR1, RAC1, GRIN2A, SMO, NR1I3, DPP4, ABL1, CDK1, PTK2, PTGS1, FAS, SERPINE1, SSTR4, ESR1, CAMKK2, P2RY12, GABRA1, FCGR1A, NTRK1, XDH, BLM, TBXA2R, CASP1, SIRT2, TERT, CHRNA7, JAK1, HTR1A, ADRB1, NOTCH1, CNR2, CHRM1, FFAR1, CYP19A1, HRH1, AR, IRAK1, HK2, PPARA, MAPK8, CAMKK1, MYH7, MYH2, MAPK14, TRPV1, DRD2, MAOB, ERN1, FDPS, SYK, CASR, DNMT1, PDE5A, P2RX7, PGR, XIAP, TEK, PDE10A, HK1, ADORA2A, HSP90AB1, CCR5, BRAF, RARA, CYSLTR1, ABCC3, JAK2, ROCK1, ICAM1, HTR3A, ADRA1A

Column: Table_2.XLSX-CD47_enha_zsc_delta_max_resp_-1-Target_1
Caption: suppressing SLFN11 expression, we examined whether acute CD47 knockdown decreases schalfen-11 expression (Figures 4A,C, **Supplementary Data File 2**)  Click here for additional data file
Genes (88): SCN10A, CDK1, HRH1, PDE4A, HTR1A, TBXA2R, SIGMAR1, ADORA2A, CYSLTR1, PDE5A, NR1I3, FLT3, MAOB, NOTCH1, CASP1, CAMKK2, TEK, MAPK8, CHRM1, XDH, ROCK1, JAK2, ACHE, MAP2K1, NTRK1, TERT, PDE10A, CASR, IRAK1, MYH7, XIAP, CASP3, SYK, ERN1, JAK1, SSTR4, HK2, ADRA2A, RARA, ADRA1A, MAP2K5, FCGR1A, MAPK14, MMP1, FDPS, MAOA, CYP19A1, EGFR, CCR5, ADRB1, BRAF, PPARA, F10, ICAM1, HK1, GRIN2A, MYH2, FAS, DRD2, DNMT1, AR, GLS, CAMKK1, SMO, ESR1, PARP1, GABRA1, PTGS1, P2RY12, HTR3A, DPP4, SERPINE1, SIRT2, TNF, CNR2, ABCC3, P2RX7, PTK2, BLM, FFAR1, SCN2A, PGR, ABL1, RAC1, TRPV1, CHRNA7, HSP90AB1, NFKB1

Column: Table_2.XLSX-CD47_rep_delta_logAc50_0_5-Target; Table_2.XLSX-CD47_rep_delta_logAc50_0_5-Target_1
Caption: suppressing SLFN11 expression, we examined whether acute CD47 knockdown decreases schalfen-11 expression (Figures 4A,C, **Supplementary Data File 2**)  Click here for additional data file
Genes (36): TYK2, PDGFRB, PLK1, ADA, JAK2, ITK, PIK3CA, TOP2A, BCL2L1, EWSR1, HIF1A, ERBB2, NOTCH1, KIF11, IMPDH1, CHEK1, POLR2A, TNK2, RRM2, HDAC1, FLT1, EGFR, TP53, TUBB, HPRT1, CENPE, AKT1, MTOR, TOP1, MCL1, SMO, SRC, CDK1, HSP90AB1, BRD4, NFE2L3

Column: Table_2.XLSX-CD47_enh_delta_logAC50_-0_5-Target; Table_2.XLSX-CD47_enh_delta_logAC50_-0_5-Target_1
Caption: suppressing SLFN11 expression, we examined whether acute CD47 knockdown decreases schalfen-11 expression (Figures 4A,C, **Supplementary Data File 2**)  Click here for additional data file
Genes (26): CDK1, DNMT1, CAMKK2, DHODH, XRCC1, EGFR, HRH1, XIAP, HSPA2, P2RX7, GRM5, ERN1, ADH1A, FLT1, PIK3CA, AURKA, GABRA1, BRAF, AKT1, PRKCA, MTOR, NFKB1, PGR, GSK3B, NOTCH1, MAP2K5

Column: Table_1.XLSX-32_common_in_All_3_comparisons-Gene_Symbol
Caption: 5- to 100-fold increases in their IC50 values in the CD47-deficient cells (Figures 2B–E, **Supplementary Data File 1**)  Click here for additional data file
Genes (32): DAAM2, UBASH3B, TMEM71, STAT5B, RAB37, TXNIP, GCA, PLXND1, ZNF738, CAPG, IFITM1, SLFN11, GBP1, CASP1, PLAAT4, CTSW, SPINK2, RAP1GAP2, MBP, KCNK1, RFLNB, TTLL1, SIRPG, ZNF792, TMEM154, ARHGAP9, SEMA4A, ACTN1, PLEK, P2RX4, DPYD, PREX2
